Gene lists read by software from the paper's tables and supplementary files (Rummagene). Names were converted to human gene symbols, whatever the organism studied; row order is not kept.

Genes (9): MEI1, STAG3, FANCM, MCM8, PSMC3IP, SOHLH1, XRCC2, SYCE1, MEIOB
Column: v1.xml-Table_1-Gene

Paper: PMC9518791
